Source: Rummagene, which extracts columns of genes from supplementary tables. Genes are given as human symbols even where the study used another organism, and not in the table's order.

Genes (5): H2BC5, RGCC, CDH1, TCEAL1, WEE1
Column: v1.xml-Table_1-Gene_symbol

Paper: PMC2815209
